Paper: PMC1065318
Gene lists read by software from the paper's tables and supplementary files (Rummagene). Names were converted to human gene symbols, whatever the organism studied; row order is not kept.

Column: ar1479-S1.xls-gene_list-Sequence_Name
Caption: P < 0.01 (Fig. 2 and Table 2; the whole data set is in **Additional file 1**)  Additional File 1An Excel file that contains details of 200 significantly regulated genes that were differentially expressed between normal and osteoarthritic cartilage with P values <0.01  Click here for file
Genes (297): A2M, ABCC9, ABL1, ABL2, ACVR1, ACVR1B, ACVR2A, ACVRL1, ADAM17, ADAM8, ADAMTS1, ADAMTS2, ADAMTS4, ADAMTS9, AHSG, AKT1, ANXA3, ANXA5, APOD, APP, ATF2, ATF4, ATP5MC2, ATP5PO, BGLAP, BGN, BMP2, BMP3, BMP4, BMP6, BMP7, BMP8B, BMPR1A, BMPR1B, BMPR2, CALCA, CALCR, CASP10, CASP3, CASP7, CAT, CCR5, CD14, CD2, CD38, CD40, CD44, CD79A, CD80, CER1, CFH, CHI3L1, CHI3L2, CHUK, CKB, CLCN3, CNMD, CNTFR, COL10A1, COL11A1, COL1A1, COL1A2, COL2A1, COL3A1, COL6A1, COL6A3, COL9A1, COMP, CPD, CTSB, CTSD, CTSK, CTSL, CXCL10, DCN, DGKZ, DLX5, DLX6, DUSP11, DUSP14, DUSP4, DUSP6, EEF1A1, EGFR, ELK1, ELK4, ERBB2, ESR1, ESR2, EXT2, F2RL1, F2RL3, FAS, FGF1, FGF18, FGFR1, FGFR2, FIBP, FMOD, FN1, FOS, FOXH1, FRZB, FST, FZD1, FZD4, FZD7, GABRA2, GDF10, GDF5, GPX1, GREM1, GRIN2A, GRIN2B, GSR, GSS, GZMA, HAPLN1, HIF1A, HIF1AN, HLA-B, HOXC8, HYAL1, HYAL2, HYAL3, ICAM1, IGF1, IGF1R, IGF2R, IHH, IKBKB, IL1A, IL1B, IL1R1, IL1R2, IL1RN, IL6, INPP5D, INSR, IRAK1, IRAK2, IRS1, IRS2, ITGA5, ITGAM, ITGAX, ITGB1, JAK1, JAK2, JUN, KCNQ1, KRT1, LAMTOR3, LDLR, LIF, LIFR, LONP1, LYN, MAP2K1, MAP2K2, MAP2K3, MAP2K4, MAP2K6, MAP2K7, MAP3K1, MAP3K14, MAP3K2, MAP3K3, MAPK1, MAPK11, MAPK12, MAPK13, MAPK14, MAPK3, MAPK7, MAPK8, MAPK8IP1, MAPK9, MATN1, MATN2, MATN3, MATN4, MIA, MKI67, MME, MMP1, MMP11, MMP13, MMP14, MMP2, MMP3, MMP8, MMP9, MYC, MYD88, NCK1, NFKB1, NFKBIE, NME3, NME4, NOG, NOS2, P2RX5, PAPSS2, PHC2, PIK3C3, PLAT, PMM1, PPARA, PPARG, PRDX4, PRKCA, PRKCE, PRKDC, PSMB6, PTH1R, PTN, PTP4A2, PTPRC, RACK1, RECK, RELA, RHOB, ROS1, RPL13A, RPS9, RUNX1, RUNX2, RUNX3, SCIN, SDC3, SEC61A1, SELL, SERPINA1, SERPINB2, SERPINE1, SERPING1, SKI, SKIL, SLC17A1, SLC25A28, SLC25A6, SLC29A1, SLC3A2, SLC4A8, SMAD1, SMAD2, SMAD3, SMAD4, SMAD5, SMAD9, SMURF1, SMURF2, SOCS3, SOD1, SORBS2, SOX6, SOX9, SPINK1, SPINK2, SPP1, SRC, STAT5A, SYK, TAB1, TGFB1, TGFBI, TGFBR1, TGFBR2, TGFBR3, THBS1, THBS2, THBS3, TIE1, TIMP1, TIMP2, TIMP3, TIMP4, TNF, TNFAIP6, TNFRSF1A, TOB1, TP53, TRAF6, TRPV4, TUBA1A, TXN, TXNRD1, UBC, UBE2D2, VCAN, VDAC3, VDR, VEGFA, WNK2, ZEB2, ZFYVE9

Column: ar1479.nxml--Downregulated_genes
Caption: obtained from all 10 late-stage osteoarthritic cartilage samples used for hybridizations resulted in about **2**  Table showing genes which were upregulated or downregulated in osteoarthritic chondrocytes (changes in mRNA expression levels >2-fold; P < 0.01)COMPBGLAPTIMP1ARGBP2FGF18FibronectinFrizzled homolog 1Choriolysin h 2CRTL1MKP-LTHBS3ADAMTS2ADAMTS1CHM-IMMP-13COL6A1COL11A1TNFAIP6Thrombospondin 2COL2A1SPP1CKTSF1B1COL6A3COL1A2TGFBICOL3A1
Genes (19): APOD, CHI3L1, DLX5, FRZB, GSS, HLA-B, ICAM1, MAPK7, MMP3, NCK1, PHC2, RACK1, SERPING1, SLC25A28, SLC3A2, SOX9, TGFBR3, TP53, UBC

Column: ar1479.nxml--Upregulated_genes
Genes (22): ADAMTS1, ADAMTS2, BGLAP, CNMD, COL11A1, COL1A2, COL2A1, COL3A1, COL6A1, COL6A3, COMP, DUSP14, FGF18, GREM1, HAPLN1, MMP13, SORBS2, SPP1, TGFBI, THBS3, TIMP1, TNFAIP6
